Source: Rummagene, which extracts columns of genes from supplementary tables. Genes are given as human symbols even where the study used another organism, and not in the table's order.

Genes (161): ACADM ACADVL ACAT1 ADAM10 ADAM9 ADAMTSL1 AEBP1 AGRN AHNAK2 ALDH1L2 ALDH2 ANGPTL2 ANGPTL4 ATP5F1A ATP5F1B ATP5PO BMP1 CACYBP CAPG CCDC80 CD81 CD9 CEMIP CHI3L1 CKAP4 CLU CNPY2 COL11A1 COL12A1 COL18A1 COL1A1 COL3A1 COL5A2 COL6A1 COL6A2 COL6A3 COMT COX4I1 CPXM2 CPZ CRYAB CSPG4 CTSD CTSZ CYB5R3 CYP1B1 DAG1 DDOST DIP2B EGFR EIF1AX EMC2 EMILIN2 EPB41L3 EPHA2 EPHB2 EPHB4 EPHX1 ERLIN1 ERLIN2 ETFB FAT1 FBLN2 FHOD1 FMNL2 FN1 G3BP1 GALNT1 GDF15 GPC6 HADHA HADHB HK1 HSD17B10 HSD17B4 HSPG2 IDH2 IFITM3 IGSF8 IKBIP IMMT ITGA3 KRT18 LAMA2 LAMA4 LAMA5 LAMB1 LAMB2 LAMC1 LGALS3BP LONP1 LOXL2 LRPPRC LTBP1 LTBP2 MAMDC2 MME MTHFD1L MXRA8 NID1 NID2 NMT1 NNT NPLOC4 NSUN2 OAT OXCT1 PACSIN3 PARP1 PC PCDHGC3 PDCD6IP PDGFRA PDHA1 PDHB PGRMC2 PLD3 PPIB PPP2R5E PRKCSH PTGFRN PTK7 PTPRF PTX3 PXDN QSOX1 RCN3 RPN1 S100A4 SCP2 SDC2 SDCBP SDHA SEMA3C SF3B2 SLC16A1 SLC1A5 SLC25A24 SLC25A3 SLC3A2 SLIT2 SLIT3 SRSF1 SSC5D STOML2 STT3A SUB1 SUCLA2 SUCLG2 SULF1 SULF2 TEP1 THSD4 TMEM109 TNXB TOR1AIP1 TSG101 TXNDC5 UBE3A VPS28 VPS36
Column: sj-xlsx-8-tej-10.1177_20417314241295332.xlsx-Original_Study_Data_Gene_Names-In_vitro_13; sj-xlsx-8-tej-10.1177_20417314241295332.xlsx-Harmonized_Study_Data-In_vitro_13

Genes (22): ADAMTS1 CCN1 CCN2 CD44 CEMIP CLIC1 EMILIN1 FBN1 FLNA GAPDH HTRA1 IGFBP7 LRP1 MMP2 PCOLCE POSTN PTX3 SERPINE2 TGFBI THBS2 TUBA1C YWHAZ
Column: sj-xlsx-8-tej-10.1177_20417314241295332.xlsx-Original_Study_Data_Gene_Names-In_vitro_14; sj-xlsx-8-tej-10.1177_20417314241295332.xlsx-Harmonized_Study_Data-In_vitro_14

Genes (37): ANGPTL4 ANXA5 CCN1 CCN2 CEMIP CES1 COL11A1 COL12A1 COL14A1 COL1A1 COL1A2 COL3A1 COL5A2 COL6A1 COL6A2 FBN1 FLNA FN1 GAPDH GNAI2 H2AX HSPG2 HTRA1 IGFBP7 ITGA3 LGALS1 LTBP2 MFGE8 MMP2 MSN MVP PCOLCE PLSCR3 POSTN SEMA3C THBS2 TUBA1C
Column: sj-xlsx-8-tej-10.1177_20417314241295332.xlsx-Original_Study_Data_Gene_Names-In_vitro_15

Genes (61): AGRN APOB APP BGN BLVRB BPGM CASK CCDC80 CFH CLEC11A COL18A1 COL1A2 COL7A1 CORO1A CXCL1 CXCL6 DKK3 DNAI2 EFEMP2 EML2 EXT2 FBN1 HABP2 HOOK3 IGFBP5 IGFBP7 IL6 INHBA LAMC2 LCP1 LOX LOXL1 LTBP1 LTBP2 MAPRE2 MMP1 MMP2 MMP3 NEO1 NID1 NID2 NOTCH3 OLFML3 PAPPA PARVB PCOLCE PLAT PRSS23 PTPRF PTX3 PXDN QSOX1 SPOCK1 STC2 TGFBI THBS1 TIMP1 TSPAN14 TUBA4A VCAN XYLT1
Column: sj-xlsx-8-tej-10.1177_20417314241295332.xlsx-Original_Study_Data_Gene_Names-In_vitro_16; sj-xlsx-8-tej-10.1177_20417314241295332.xlsx-Harmonized_Study_Data-In_vitro_16

Genes (331): A2M ABI3BP ACAN ACTA1 ACTBL2 ACTG1 ACTN1 ACTN4 ADAM9 ADAMTS2 AEBP1 AHNAK AKAP12 AKR1A1 ALB ALDH1A1 ALDOA ANGPT1 ANPEP ANXA1 ANXA2 ANXA5 ANXA6 APCS APOA1 APOD APOE APP ARPC4 ATP5F1A ATP5F1B B2M B4GAT1 BASP1 BGN BMP1 BPIFB1 C1R C1S CALD1 CALM3 CALR CCDC80 CCN1 CCN2 CD109 CD248 CD44 CDH11 CDH2 CEMIP CFB CFH CFL1 CHAD CHI3L1 CHI3L2 CILP CILP2 CKM CLEC11A CLIC1 CLSTN1 CLU COL11A1 COL14A1 COL1A2 COL2A1 COL4A1 COL4A2 COL5A1 COL5A2 COL6A1 COL6A2 COL6A3 COL7A1 COLEC12 COMP COTL1 CPA4 CRLF1 CSRP1 CST3 CTHRC1 CTSA CTSB CTSD CTSL CTSZ CXCL12 DAG1 DCD DCN DLD DPYSL2 DSP ECM1 EDIL3 EEF2 EFEMP1 EFEMP2 EMILIN1 ENO1 ENO2 ENO3 EZR FABP1 FAM3C FASN FBLN1 FBN1 FGA FGB FGG FH FKBP10 FLNA FLNB FLNC FN1 FNDC1 FSCN1 FSTL1 GALNT1 GALNT5 GANAB GAPDH GAS6 GBE1 GDI1 GDI2 GGH GLOD4 GLUD2 GM2A GNB4 GNG12 GOLM1 GOT1 GOT2 GPI H2BC13 H4C1 HAPLN1 HMCN1 HNRNPA1L2 HNRNPA2B1 HNRNPK HPX HSP90AA1 HSP90AB1 HSP90B1 HSPA1B HSPA4 HSPA5 HSPA6 HSPA8 HSPB1 HSPD1 HSPE1 HSPG2 HTRA1 IDE IGFBP6 IGFBP7 IGLL5 IL6 ILF3 INA IQGAP1 ITIH1 KCTD12 KRT1 KRT16 KRT17 KRT2 KRT5 KRT76 KRT77 KRT78 KRT9 LAMA1 LAMA4 LAMB1 LAMB2 LAMC1 LAMP1 LASP1 LBP LDHA LDHB LGALS1 LGALS7 LIF LMNA LOX LOXL2 LRP1 LTBP1 LTBP2 LUM MAN1A1 MANBA MAP4 MDH1 MDH2 MFGE8 MMP1 MMP10 MMP13 MMP14 MMP2 MMP3 MSN MUC5B MVP MXRA8 MYH9 MYL6 MYO7B NEGR1 NID1 NID2 NME1 NME2 NRP1 NUCB1 NUCB2 NUCLEOLIN OGN OLFML3 P4HB PDIA3 PDIA4 PDIA6 PFN1 PGK1 PKM PLEC PLG PLTP POSTN POTEE PPIB PRDX1 PRDX2 PRDX3 PRDX4 PRDX6 PRG4 PROS1 PRSS1 PRSS23 PSAP PSME1 PTGDS PTK7 PTX3 PXDN QSOX1 RBMX RCN1 RDX RPL7A RPLP0 RPSA RRBP1 S100A11 S100A13 S100A16 S100A6 S100A8 S100A9 SBSN SDF4 SELENBP1 SEMA7A SEMG2 SEPTIN11 SERPINA1 SERPINE1 SERPINE2 SERPING1 SERPINH1 SFN SH3BGRL3 SMOC1 SPOCK1 SPON2 SRGN SRPX SRPX2 STC2 TAGLN TAGLN2 TGFB2 TGFBI THBS1 THBS2 TIMP1 TIMP2 TKT TNC TPI1 TPM3 TPM4 TPP1 TTN TUBA1C TUBA4A TUBB TUBB2B TUBB4B TXNDC5 TXNRD1 UBA52 UBE2NL UGDH ULBP2 VASN VCAM1 VCAN VCL VCP VIM WDR1 YWHAB YWHAE YWHAG YWHAQ YWHAZ
Column: sj-xlsx-8-tej-10.1177_20417314241295332.xlsx-Original_Study_Data_Gene_Names-In_vitro_17

Genes (148): ABI3BP ACAN ACTN1 ACTR3 ADK AHCY ALDH1L1 ALPL ANGPT1 ANPEP ANXA1 ANXA5 ANXA6 APOE APP ARPC1B ART4 ATIC AZGP1 BSG C1QTNF1 C1S CALU CAND1 CCN2 CCN5 CD44 CD59 CD81 CHI3L1 CLTC COL12A1 COL16A1 COL1A1 COL1A2 COL3A1 COL5A1 COL5A2 COL6A1 COL6A2 COL6A3 COL7A1 COL8A1 COMP COPB2 CPM CTSD CXCL1 CXCL12 CXCL5 CXCL6 DCN DSG1 DYNC1H1 ECM2 EEF2 EHD3 EMILIN1 ENO1 F10 F9 FBN1 FBN2 FIBIN FN1 FSCN1 FTH1 FTL GALK1 GANAB GAS6 GDF6 HOXC10 HSP90AA1 HSP90B1 HSPG2 IGFBP2 ILK ITGAV ITGB1 KATNAL2 KPNB1 LAMA1 LAMA2 LAMA4 LAMB1 LAMC1 LDHB LGALS1 LGALS3BP LGALSL LUM MAPRE2 MFAP2 MFGE8 MMP2 MYH9 NEO1 NID2 NT5E NUTF2 OTUB1 PAMR1 PAPPA PCOLCE PCOLCE2 PCYOX1L PDGFD PFN1 PGM1 PKM PLEC PSMA6 PXDN PYGB RCN3 RELN S100A10 S100A6 SEC23A SERPINE2 SNED1 SOD2 SPARC SPON1 SPP2 SPTAN1 SPTBN1 SRPX SRPX2 STC1 STC2 TGFBI THBS1 THBS3 THBS4 TLN1 TNFAIP6 TPI1 TPM3 TPM4 TUBA4A UCN3 VCP VEGFC VIM WNT5A YWHAE
Column: sj-xlsx-8-tej-10.1177_20417314241295332.xlsx-Original_Study_Data_Gene_Names-In_vitro_18; sj-xlsx-8-tej-10.1177_20417314241295332.xlsx-Harmonized_Study_Data-In_vitro_18

Genes (16): A2M B2M C7 C9 CD14 CFD CHL1 COMP DBH FCGBP GPLD1 IL1RAP LGALS3BP LYVE1 SHBG TIMP1
Column: sj-xlsx-8-tej-10.1177_20417314241295332.xlsx-Original_Study_Data_Gene_Names-In_vivo; sj-xlsx-8-tej-10.1177_20417314241295332.xlsx-Harmonized_Study_Data-In_vivo

Genes (77): A2M APMAP APOC1 APOC3 APOL1 ARHGAP1 ASAH1 B2M B4GALT1 BASP1 C1QB C1S C4A C4BPB C9 CCL14 CD5L CEP295 CLEC3B CLU COL1A1 CRKL DNM1L DPT ESD EZR FCGR3A FCGR3B FGL1 GANAB GLIPR2 GRIK3 HPR IGFBP6 IGH IGK IGL IGLL1 INHBE ITIH4 JCHAIN KRT17 LBP LMAN2 LYZ NBL1 NCK2 NEBL NPEPPS OTOL1 PDIA5 PF4 PF4V1 PGLS PIGR PMEL PON1 PON3 PSMA2 PSMA5 PSMB1 PTGDS PTPRC RAD51D SEMA7A SERPINF1 SPP2 SSC5D TF TIE1 TPM4 URB2 UTY WDR53 WRN XYLT2 ZSWIM9
Column: sj-xlsx-8-tej-10.1177_20417314241295332.xlsx-Original_Study_Data_Gene_Names-In_vivo_1

Genes (553): ABCB6 ABCD3 ABCF1 ABHD14A-ACY1 ACE ACHE ACIN1 ACLY ACTN1 ACTN2 ADGRE5 AGRN AGTRAP AHNAK AHSG AHSP AKAP12 ALB ALDH1A1 ALDH9A1 ALDOB ALOX12 ALPL ANG ANGPT1 ANO10 ANP32B ANP32E ANPEP ANXA3 ANXA6 AP3D1 APCS APLP2 APP ARG1 ARHGDIA ARHGDIB ARHGEF7 ASAP2 ASPN ATAD2B ATOH1 ATP11B ATP1A1 ATP6V0A2 ATP7A ATP8A1 BANF1 BASP1 BGN BIN2 BST2 BTAF1 BTF3L4 C1QC C1R C9orf50 CA4 CALML3 CALML5 CALR CALU CAMKK2 CAMP CAND1 CANX CASP14 CASP3 CBX3 CCNB3 CCT3 CD151 CD177 CD34 CD38 CD44 CD46 CD47 CD58 CD59 CD6 CD63 CD81 CD82 CD9 CDC37 CDH23 CES1 CHGA CHGB CHL1 CHMP4B CKAP4 CLCA1 CLCN3 CLCN6 CLDN5 CLIC4 CMIP CMTM5 CNDP1 COL18A1 COL6A1 COL6A3 CORO1C COTL1 COX15 CPN1 CPN2 CRISPLD2 CSE1L CSTA CSTB CTSC CYBA CYBRD1 CYFIP2 CYRIB DAAM1 DCD DCN DCTN2 DDAH1 DDAH2 DDX31 DDX3X DDX5 DHX8 DLGAP5 DNAJB2 DNAJC3 DNMT1 DOCK10 DPYSL5 DSC1 DSC2 DSC3 DSG1 DSG3 DSP DYNC1H1 DYNLL1 ECE1 ECM1 ECM2 EEF1D EEF2 EIF2S1 EIF2S2 EIF3A EIF3D EIF3H EIF3L EIF4H EIF5A EMILIN1 ENPP4 EPB41L2 EPB41L3 EPPK1 EPRS1 EPS8 EPX ERMAP ESAM ESD EVL EVPL F10 F11R F13A1 F2 F7 F9 FABP4 FBN1 FBN3 FBXW4 FCER1G FCGBP FCN1 FERMT3 FERRY3 FGA FGB FGFR1 FGG FGL1 FHOD1 FKBP15 FLNA FLNB FLNC FLOT2 FMNL1 FN1 FTL G3BP1 GALNT3 GALNT7 GAS6 GFUS GGCT GLIPR2 GLTP GLUL GNAI3 GNAQ GNB4 GNG11 GNG5 GOLIM4 GOLM1 GOLM2 GP1BB GP9 GPC1 GPNMB GPRC5C GRAP2 GRB2 GRIP1 GRK6 GRN GSTK1 GSTP1 GYPC H1-0 H1-4 H1-5 HBB HDAC1 HDGF HDGFL2 HELZ2 HGS HLA-A HLA-B HLA-DRB5 HLA-G HMGB1 HMGB2 HNRNPC HNRNPH1 HNRNPR HNRNPU HPSE HSD17B11 HSP90AB1 HSP90B1 HSPA5 HSPA9 HSPB1 HSPD1 HTRA1 ICAM1 ICAM2 ICAM3 IDE IGF1 IGF2 IGF2BP1 IGFBP1 IGFBP3 IGFBP4 ILK INHBC ITGA1 ITGA2B ITGA4 ITGA5 ITGA6 ITGB1 ITGB2 ITGB3 ITGB6 IVL JAM2 JAM3 JUP KCMF1 KIF20B KPRP KRT10 KRT6B KTN1 LAMA3 LAMP1 LEKR1 LGALS3BP LHFPL2 LMBRD2 LMNA LNPEP LPIN2 LRP1 LUC7L2 LYN M6PR MAN1A2 MAN2A1 MARCHF8 MASTL MGAT3 MIA3 MME MMP16 MMRN1 MRC1 MSN MYH9 MYL1 MYL6 MYO18A MYO5B MYO9B NAGK NAGLU NAP1L1 NAP1L4 NARS1 NBEAL2 NCKAP1 NCKAP1L NDRG1 NEU2 NHERF2 NOP56 NOTCH1 NPM1 NSFL1C NUCLEOLIN OTUD4 P4HB PA2G4 PAM PAPLN PARVB PBXIP1 PDE3B PDGFA PDIA4 PDLIM7 PECAM1 PF4 PF4V1 PFN1 PGAM1 PGK1 PGM2 PHGDH PIK3CB PIKFYVE PKHD1L1 PKP1 PLEC PLSCR1 PLXDC2 PM20D1 PODXL POSTN PPBP PPIB PPL PPP1R12A PPP1R7 PRDX1 PRDX2 PRKAA1 PRKAR2A PRKCA PRKCD PRKCSH PROC PROS1 PROSER2 PROZ PRPF8 PSMA2 PSMC3 PSMD1 PSMD6 PSME2 PSTPIP2 PTGES3 PTMA PTPN1 PTPRA PTPRG PTTG1IP RAB27A RAB27B RAB32 RAB4A RABL6 RAC2 RACK1 RALA RALB RC3H2 RDX RELN RETSAT RGS19 RNF11 RNH1 RPL10 RPL11 RPL12 RPL13 RPL15 RPL19 RPL23 RPL23A RPL36 RPL4 RPL5 RPL6 RPL7 RPLP1 RPLP2 RPN2 RPS12 RPS18 RPS19 RPS28 RPS3 RPS6 RPS8 RPSA RSU1 S100A11 S100A7 S100A8 S100A9 S1PR3 SAMD9 SBSN SCAMP2 SDC4 SELP SELPLG SERINC1 SERPINA1 SERPINA10 SERPINB12 SERPINB3 SERPINB4 SERPINB5 SERPINE1 SF3B4 SFN SFTPD SH3GL1 SLC12A4 SLC12A6 SLC14A1 SLC16A1 SLC1A5 SLC25A5 SLC29A1 SLC2A1 SLC38A10 SLC39A11 SLC3A2 SLC4A1 SLC7A1 SLPI SMARCD1 SMC6 SMIM5 SNCA SNRPD2 SOD3 SORD SPARCL1 SPN SPP1 SPP2 SPRR1A SPRYD7 SPTAN1 SRC SRGN SRSF1 SRSF2 SRSF3 SRSF6 SRSF7 SSC5D ST3GAL6 ST6GAL1 ST6GALNAC1 STK24 STMN1 STOM STX11 STX3 SULF2 SURF4 SVEP1 SYNCRIP TAOK1 TBC1D10B TFPI TFRC TGFB1 TGM2 TGM3 TLN1 TLN2 TMED8 TMEM63A TMSB10 TMSB4X TNC TNN TNS1 TOP1 TPI1 TPM4 TRA2B TRIM29 TSLIG3B TSPAN14 TSPAN18 TSPAN2 TTN TTYH3 TXN TYMP TYROBP UACA UBE2O UBR4 UMAD1 USP15 USP9X UTP25 VAMP8 VCAN VIM VPS28 VSIR VTN VWF WBP1L WDHD1 WFDC12 XRCC6 YES1 ZRANB2
Column: sj-xlsx-8-tej-10.1177_20417314241295332.xlsx-Original_Study_Data_Gene_Names-In_vivo_3

Genes (23): ANK1 ARPC3 C6orf58 CORO1A FERMT3 FLNA H4C1 ITIH4 LIMS1 PFN1 PKM SERPINA1 SERPINF2 SH3BGRL3 SPTA1 TAGLN2 TUBA4A TUBB1 VCL VWF WDR1 YWHAE YWHAZ
Column: sj-xlsx-8-tej-10.1177_20417314241295332.xlsx-Original_Study_Data_Gene_Names-In_vivo_4

Genes (16): ANGPTL4 ANXA1 ANXA4 COL24A1 DCN FBLN2 IGF2 LGALS1 LOXL3 MMRN1 PLXNB2 S100A10 S100A11 SERPINH1 SPARC VTN
Column: sj-xlsx-8-tej-10.1177_20417314241295332.xlsx-Original_Study_Data_Gene_Names-In_vitro_19

Genes (844): ABL2 ACE2 ACP1 ACP5 ACVR1B ACVRL1 ACY1 ADAM9 ADAMTS1 ADGRE2 ADGRG5 ADIPOQ ADM AFM AFP AGER AGR2 AGRP AGT AHSG AIF1 AIMP1 AIP AK1 AKR1A1 AKR7A2 ALB ALCAM ALDOA ALPL ANG ANGPT1 ANGPTL3 ANGPTL4 ANXA1 ANXA2 APOA1 APOB APOD APOE APOL1 APOM AREG ARG1 ARID3A ARPP19 ARSB ARTN ASAH2 ASGR1 ATP5F1B AURKB AZU1 BAD BCAN BCAR3 BCL2 BCL2A1 BCL2L1 BCL2L2 BCL6 BGLAP BGN BID BIRC5 BMP1 BMP6 BMP7 BMPER BMPR1A BOC BPI BRF1 BSG C1QBP C1S C2 C3 C5 C6 C7 C8A C8B C8G CA1 CA13 CA3 CA7 CA9 CADM1 CADM3 CALR CAMK1 CAMK1D CAMK2A CAMK2B CAMK2D CAMKK1 CAPG CAPN1 CAPNS1 CASP10 CASP2 CASP3 CAST CAT CBX5 CCDC80 CCL1 CCL11 CCL13 CCL15 CCL17 CCL19 CCL2 CCL23 CCL25 CCL26 CCL27 CCL28 CCL3 CCL3L1 CCL4L1 CCL5 CCL7 CCL8 CCN2 CCN6 CCNB1 CCNC CD109 CD177 CD200 CD200R1 CD209 CD22 CD27 CD300C CD36 CD40LG CD47 CD48 CD55 CD59 CD5L CD63 CD80 CD83 CD84 CD86 CDC37 CDC42BPB CDH12 CDH15 CDH3 CDH5 CDH6 CDK8 CDON CEBPB CFC1 CFD CFHR5 CFI CFL1 CGA CHEK2 CHGA CHIT1 CHRDL1 CHST15 CKAP2 CKB CKM CLC CLCF1 CLEC11A CLEC4M CLEC7A CLIC1 CLU CMA1 CMPK1 CNDP1 CNDP2 CNTFR CNTN1 CNTN4 CNTN5 COL18A1 COLEC11 COTL1 CPE CPNE1 CRELD1 CRIPTO CRK CRLF1 CRLF2 CRTAM CSF2 CSF3 CSF3R CSH1 CSH2 CSNK2A1 CSNK2A2 CSNK2B CST3 CST7 CTSC CTSD CTSG CTSH CTSS CXCL1 CXCL10 CXCL11 CXCL12 CXCL13 CXCL16 CXCL2 CXCL3 CXCL5 CYCS CYP3A4 DAPK2 DBNL DCN DCTPP1 DDC DDR2 DHH DKK1 DKK3 DKK4 DKKL1 DLL1 DLL4 DNAJB1 DNAJC19 DPP7 DPT DSCAM DSG1 DSG2 DYNLRB1 DYRK3 ECE1 ECM1 EDA2R EDAR EEF1B2 EFEMP1 EFNA2 EFNA3 EFNA4 EFNA5 EFNB1 EFNB2 EFNB3 EGF EGFR EHMT2 EIF4A3 EIF4EBP2 EIF4G2 EIF5 EIF5A ELANE ENG ENO1 ENO2 ENTPD1 ENTPD3 ENTPD5 EPB41 EPHA1 EPHA5 EPHB2 EPHB6 EPOR EPS15L1 ERBB2 ERBB3 ERBB4 EREG ERP29 ESD ESR1 ETHE1 F10 F11 F2 F3 F5 F9 FABP3 FABP5 FAM107A FAM3B FAM3D FASLG FCAR FCER2 FCGR2A FCGR2B FCN1 FCN2 FCRL3 FGA FGB FGF1 FGF10 FGF12 FGF16 FGF17 FGF18 FGF20 FGF6 FGF7 FGF8 FGF9 FGFR1 FGFR3 FGG FGR FLRT1 FLRT2 FLRT3 FLT3 FLT4 FN1 FSHB FST FSTL1 FSTL3 FTH1 FTL GAPDH GAS1 GCG GDF11 GDF15 GDF9 GDI2 GFAP GFRA1 GFRA2 GFRA3 GHR GHRL GNS GOT1 GP6 GPC3 GPC6 GPNMB GPT GRAP2 GRB2 GRP GSN GZMA H2AC25 H2BC21 HAAO HAMP HAPLN1 HAT1 HAVCR2 HBA1 HBB HCK HDAC8 HDGFL2 HEMK2 HGFAC HHLA2 HIBADH HINT1 HJV HK1 HK2 HMGB1 HNRNPAB HP HRG HS6ST1 HSD17B1 HSPA8 IBSP ICAM1 ICAM2 ICAM3 ICAM5 ICOS ICOSLG IDE IDS IDUA IFNA10 IFNB1 IFNGR1 IFNL1 IGF1 IGF1R IGF2R IGFBP1 IGFBP2 IGFBP3 IGFBP4 IGFBP5 IGFBP6 IL10RA IL11 IL12B IL12RB1 IL12RB2 IL13RA1 IL15RA IL17F IL17RA IL17RB IL18BP IL18RAP IL19 IL1A IL1B IL1RAP IL1RAPL2 IL1RN IL2 IL20 IL20RA IL22 IL23A IL23R IL25 IL2RA IL2RG IL34 IL36R IL3RA IL4 IL5 IMPDH1 IMPDH2 ING1 INHBA INHBB INS INSR IRF1 ISG15 ISLR2 ITGA1 ITGA2B ITGAV ITGB1 ITGB3 ITGB5 JAG1 JAG2 JAK2 JAM2 JAM3 KAT6A KDR KEAP1 KIF23 KIR2DL4 KIR3DS1 KIRREL3 KIT KLK11 KLK12 KLK14 KLK3 KLK4 KLK6 KLRK1 KNG1 KPNA2 KPNB1 KREMEN2 KYNU LAMA1 LAMB1 LAMC1 LCMT1 LDHB LDLR LEP LGALS3 LGALS4 LGALS7 LGALS8 LHB LIFR LMAN2 LMNB1 LRIG3 LRP1 LRP1B LRP8 LRPAP1 LRRTM3 LSAMP LTA LTA4H LTB LTBP4 LTBR LTF LY86 LYPD3 LYZ MAP2K2 MAP2K3 MAP2K4 MAP3K7 MAPK12 MAPK14 MAPK9 MAPKAPK3 MAPT MASP1 MATK MATN2 MB MBD4 MBL2 MDH1 MDK MED1 MET METAP1 MFGE8 MFRP MIA MIF MMEL1 MMP1 MMP16 MMP17 MMP2 MMP3 MMP7 MMP8 MMP9 MPL MPO MRC1 MSLN MSR1 MSTN MYBPC1 NACA NAGK NANOG NAPA NBL1 NCAM1 NCK1 NCR2 NEGR1 NID1 NID2 NLGN4X NME1 NOG NOTCH1 NOVA2 NPPA NPPB NR3C1 NRCAM NRXN1 NRXN3 NSFL1C NTF3 NTF4 NTN1 NTN4 NTRK1 NTRK3 NXPH1 OCIAD1 OMD OPCML OSM PA2G4 PAFAH1B2 PAK5 PAK6 PARK7 PCSK7 PDCD1LG2 PDE1A PDE2A PDE3A PDE4D PDE7A PDE9A PDGFA PDGFB PDGFRB PDIA3 PDXP PEBP1 PECAM1 PES1 PEX5 PF4 PFDN5 PGAM1 PGD PIAS4 PIK3CG PKM PLA2G10 PLA2G1B PLA2G2A PLA2G2E PLA2G5 PLA2G7 PLAT PLAU PLAUR PLCG1 PLG PLK1 PLXNB2 POMC POSTN PPA1 PPIA PPIB PPIF PPP3CA PPP3R1 PRDX1 PRDX6 PRKACA PRKCB PRKCI PRKCQ PRL PRLR PROC PROK1 PROS1 PRSS2 PRSS27 PRSS3 PRTN3 PSMA1 PSMA6 PSMD7 PSME1 PTEN PTH PTHLH PTK6 PTN PTPN1 PYY RAC1 RAC3 RAD51 RAN RARRES2 RB1 RBP4 REN RET RGMA RGMB RNASEH1 ROBO2 ROBO3 ROR1 RPS27A RPS3 RPS3A RPS6KA5 RPS7 RSPO3 RTN4R RXFP1 S100A4 S100A6 SBDS SCARB2 SCGB2A1 SECTM1 SELE SELL SEMA3A SEMA3E SEMA5A SEMA6A SEMA6B SERPINA3 SERPINA5 SERPINA6 SERPINA7 SERPINC1 SERPIND1 SERPINE2 SERPINF1 SERPINF2 SET SEZ6L2 SFN SFRP1 SGTA SH2D1A SHC1 SHH SIGLEC7 SIGLEC9 SIRT2 SKP1 SLC25A18 SLITRK1 SLITRK5 SMAD2 SMAD3 SMOC1 SMPDL3A SNCA SNRPF SOD1 SOD2 SOD3 SPARC SPARCL1 SPHK1 SPHK2 SPINT2 SPOCK1 SPOCK2 SPON1 SPTAN1 SSRP1 SST STAB2 STC1 STIP1 STK16 STK17B STX1A SUMO3 SYNCRIP TAB1 TACSTD2 TAGLN2 TBK1 TBP TEK TFF1 TFF2 TFPI TG TGFB2 TGFBI TGFBR3 THBS1 THBS2 THBS4 THPO TIE1 TIMP2 TIMP3 TKT TLR2 TLR4 TMPRSS15 TNFRSF10D TNFRSF11A TNFRSF12A TNFRSF13C TNFRSF14 TNFRSF17 TNFRSF18 TNFRSF1A TNFRSF1B TNFRSF21 TNFRSF25 TNFRSF4 TNFRSF9 TNFSF11 TNFSF12 TNFSF15 TNFSF8 TNFSF9 TNNI2 TOP1 TP53 TPI1 TPM2 TPM4 TPO TPSB2 TSLP TXNDC12 TYMS TYRO3 UBB UBE2G2 UBE2I UBE2L3 UBE2N UCHL1 UFC1 UFM1 ULBP1 ULBP3 UNC5C UNC5D USP25 VAV1 VCAM1 VEGFA VEGFC VEGFD VIP VSIR VTA1 VTN VWF WFIKKN1 WFIKKN2 WIF1 WNK3 WNT7A YES1 YWHAE YWHAQ YWHAZ ZAP70 ZNRF3
Column: sj-xlsx-8-tej-10.1177_20417314241295332.xlsx-Original_Study_Data_Gene_Names-In_vivo_5

Genes (117): ACTA2 ACTB ACTC1 ACTG1 ADRM1 AHSG ALDH2 AMBP ANKRD11 ANXA1 ANXA2 APOA1 APOA2 APOA4 APOC3 APOE ARHGDIA BIN2 BLVRB C3 C9 CALCA CALD1 CAPG CAPZA1 CAST CAT CCNDBP1 CDV3 CFB CFH CHST11 CKB COL12A1 COL1A1 COL1A2 COTL1 CPAMD8 DENND2B EEF1A1 ENO1 EVI5L F2 FABP5 FFAR4 FGA FGB FGG FLNA FN1 GC GDA GNG12 GPX1 GSN H2AC15 H2AJ H2AZ2 H3-3B H3C3 HNRNPK HP HPS5 HRG HSPA8 HSPB1 HSPD1 HTRA1 ITIH1 ITIH3 KNG1 LLGL1 LMLN LMNA LUM MAP4 MGP MRRF MYL6 NPM1 NRP2 PGAM1 PGK1 PHLDB1 PLG PLPP7 POSTN PPIA PRDX1 PRDX2 PRSS1 RBM3 RC3H2 RRBP1 RRP8 S100A4 S100A9 SLC4A1 SNTB1 SOD1 SPP1 SPTA1 SPZ1 SSBP2 STAT3 THBS1 TLN1 TMPRSS13 TPM1 TPM3 TTR TUBA1C TUBB4A USP20 VIM VTN ZDHHC11
Column: sj-xlsx-8-tej-10.1177_20417314241295332.xlsx-Original_Study_Data_Gene_Names-In_vivo_7

Genes (876): AAMDC AARS1 ABCD1 ABCF2 ABHD11 ABHD14A-ACY1 ABHD14B ABLIM3 ACADSB ACSL1 ACSS1 ACTN1 ACVR1 ADAM9 ADAMTS1 AEBP1 AGTRAP AHNAK AIP AK2 AK3 AK4 AK5 AKAP12 AKAP13 AKR1A1 ALAD ALCAM ALDH16A1 ALDH1A3 ALDH6A1 ALPL AMPD3 ANKMY2 ANKRD50 ANKS1A ANPEP ANXA4 ANXA6 ANXA7 AOX1 APOB APOD APOE APOL2 APOO APP APTX ARFIP1 ARHGAP17 ARHGAP18 ARHGAP35 ARHGEF2 ARID1B ARL6 ARMC1 ARMC10 ARPC3 ARPC5 ARPC5L ARSA ASNS ATAD1 ATAD2B ATOX1 ATP13A3 ATP2B1 ATP5IF1 ATP5ME ATP5MK ATP5PD ATXN2L AZI2 B2M B4GALT1 BAG3 BAIAP2 BCAT1 BCL10 BCLAF1 BDH2 BECN1 BLOC1S1 BPGM BPNT2 BPTF BTF3 BUD31 BYSL BZW2 C18orf32 C1QBP C1orf198 C4A C6orf47 C8orf82 CACYBP CALU CAMK1 CAMSAP1 CAPRIN1 CARD19 CAV1 CCDC92 CCN1 CCND1 CCS CD151 CD248 CD44 CD46 CD47 CD59 CD82 CD99 CDC42EP3 CDC50A CDIPT CDK9 CENPE CEP290 CEP41 CERCAM CFL1 CKAP4 CLN6 CLPP CLPTM1 CLTB CMPK2 CMTM6 CNN2 CNPY3 COA3 COA6 COL1A1 COL1A2 COL3A1 COL4A2 COL5A1 COL5A2 COL6A1 COL6A2 COL6A3 COL8A1 COMMD10 COMMD6 COPB2 COX5B COX6B1 COX6C COX7A1 COX7A2 COX7A2L COX7C COXFA4 CPD CPM CPPED1 CRABP2 CREBBP CRLF3 CRTAP CRYZ CSNK1A1 CST3 CSTB CTBP1 CTHRC1 CTSB CWC15 CXCL12 CYB5A CYB5B CYB5R1 CYB5R2 CYBRD1 CYC1 CYP51A1 CYSTM1 DAAM2 DAB2 DAD1 DAP DBI DCTN3 DDR2 DDX21 DDX24 DDX39A DDX3X DDX5 DDX54 DDX6 DECR1 DGLUCY DHCR24 DHX37 DIAPH2 DIP2C DNAJA1 DNAJB4 DNAJC1 DNAJC7 DNAJC9 DNPH1 DOCK10 DPP7 DPYD DPYSL2 DTNBP1 DUT DYNLL1 DYNLT1 EBP ECHDC1 ECI1 EDC3 EEF1A1 EEF2 EEF2K EFNB1 EGLN1 EHBP1 EIF1AX EIF2A EIF4B ELN ELOVL5 EMILIN1 ENG ENSA EPS8 ERG28 ESYT1 ETFB ETFDH F2 F3 F5 FADS2 FAHD2A FAM107B FAM162A FAR1 FARP1 FARS2 FAS FAT4 FAU FBLN1 FBN1 FBN2 FDFT1 FEN1 FGF2 FIS1 FKBP10 FKBP4 FKBP5 FKBP7 FLNA FLNB FLNC FMNL2 FMNL3 FNBP1 FNTA FST FTSJ1 FUCA2 FUS FXR1 FYTTD1 GABARAP GALE GALNT2 GALNT7 GARS1 GAS6 GATD3 GBE1 GCDH GCLC GCLM GDAP1 GJA1 GJC1 GLB1 GLMP GLO1 GLT8D1 GLTP GLUL GNA14 GNAI3 GNG12 GNS GOLPH3 GPC1 GPD1L GPD2 GPM6B GPX4 GREM1 GRSF1 GSN GSTK1 GSTO1 GTF2E2 GTPBP4 GUSB GYS1 H1-0 H1-3 H2BC26 H6PD HADHA HADHB HAT1 HAUS8 HDAC2 HDAC7 HDGFL3 HDLBP HERC6 HFE HIBADH HIBCH HINT1 HINT2 HIP1 HIP1R HK2 HMGA2 HMGCS1 HMGN2 HMGN4 HNMT HNRNPA2B1 HNRNPAB HNRNPD HNRNPDL HNRNPH1 HNRNPK HS1BP3 HSD17B10 HSD17B11 HSDL1 HSP90AB1 HSPA13 HSPA2 HSPA8 HSPA9 HSPG2 HSPH1 ICAM1 IDI1 IFI44 IGBP1 IGF2BP2 IGFBP3 IK IKBKG IL17RA IL6ST ILKAP INA IRS2 ISCU ISOC1 ISOC2 IST1 ITCH ITGA11 ITGB5 ITIH4 ITM2B ITM2C ITPRIP ITSN2 JAGN1 JAK1 JCAD JPT2 JUP KCMF1 KCTD12 KCTD9 KDELR1 KHDC4 KHSRP KIAA1191 KIF13B KIF23 KLC4 KPNA2 KRR1 LACTB LAMA4 LAMA5 LAMB1 LAMP1 LAMP2 LAMTOR1 LAMTOR2 LAPTM4A LARP4B LARP6 LASP1 LGALS3 LIMA1 LIN7A LNPEP LNPK LOX LPCAT2 LPP LRP10 LRRC59 LRRC8E LSM14B LTBP1 LTBP2 LYPLA1 LZIC MAGED1 MAGOHB MAN1B1 MAOA MAOB MAP2K3 MAP4 MAP4K5 MAPK7 MARCKS MCM7 MECP2 MED16 MFGE8 MGAT2 MGMT MGST1 MGST3 MICAL2 MIF MIMS2 MIOS MLPH MMAB MME MMP2 MMUT MPG MPHOSPH10 MPST MRI1 MROH1 MRPL46 MRPL49 MRPL53 MRTO4 MSH2 MSH6 MT-CO2 MT-CO3 MTA2 MTARC2 MTFR1L MTHFD1L MTHFD2 MTHFS MTR MTX2 MXRA8 MYDGF MYOF MYOM1 NAA50 NADSYN1 NAPG NAV1 NAV3 NCBP1 NCBP3 NCEH1 NCOA4 NDE1 NDFIP1 NDRG1 NDUFA2 NDUFA5 NDUFA8 NDUFB1 NDUFS4 NDUFS6 NDUFS8 NDUFV2 NDUFV3 NEK7 NEXN NHERF2 NMI NMT2 NNMT NOL7 NOLC1 NOMO2 NOP9 NOSIP NPC2 NPEPL1 NQO1 NRDC NT5DC1 NT5DC3 NUCB2 NUCLEOLIN NUDCD2 NUDT5 NUP37 NUP50 NXN OAT OGDH OSBPL10 OSTC OSTF1 OXR1 P3H1 P3H3 P3H4 P4HA1 P4HA2 PABPC1 PAIP1 PARK7 PATL1 PCBD1 PCDHGA6 PCDHGC3 PCMT1 PCNA PCOLCE PDCD5 PDE4DIP PDE5A PDGFRA PDLIM1 PDLIM4 PDP1 PDPR PDZD11 PDZRN3 PEF1 PES1 PEX11B PEX14 PFDN2 PGK1 PGLS PGM1 PGRMC2 PHB1 PHGDH PHPT1 PIGG PLA2G4A PLBD2 PLCB4 PLD3 PLGRKT PLIN3 PLOD1 PLPBP PLPP3 PLSCR3 PLSCR4 PLXNA1 PMFBP1 PML PMM1 PNMA2 PNO1 PNPO POLE3 POLR2E POLR2L PPA2 PPIB PPIC PPIG PPIL1 PPM1G PPP4R1 PPT1 PQBP1 PRDX3 PRDX5 PRDX6 PRKAG2 PRPS1 PRRX2 PRSS23 PSAP PSAT1 PSMB2 PSMB8 PSMD14 PSMD8 PSME1 PSME2 PSME4 PTER PTGIS PTPN12 PTPRS PTX3 PXN PYCR2 PYGB QPRT RAB13 RAB18 RAB3A RAB3B RAB3D RAB6A RABEPK RACGAP1 RALGPS2 RANGAP1 RAP1GDS1 RB1 RBBP4 RBBP7 RBBP9 RBM3 RBMS2 RBMX RCN1 RDH13 RECK RFC3 RHOC RMDN1 RND3 RPL11 RPL18A RPL21 RPL24 RPL29 RPL30 RPL32 RPL34 RPL35 RPL35A RPL4 RPL7A RPS14 RPS15 RPS16 RPS17 RPS19 RPS2 RPS20 RPS29 RPS3A RPS4X RPS5 RPS7 RPS8 RPSA RRM1 RRP8 RRP9 RTF2 RTRAF RWDD1 S100A10 S100A11 S100A13 S100A16 S100A8 S1PR3 SAE1 SAMHD1 SAR1B SARS2 SCARB2 SDC2 SDF2 SDF4 SDHB SDHC SDHD SEC14L2 SELENBP1 SELENOF SERF2 SERPINH1 SF3B4 SFXN3 SGSH SH2D4A SH3BGRL SH3D19 SH3PXD2B SH3RF1 SHCBP1 SIAE SIGMAR1 SLC12A6 SLC16A1 SLC1A4 SLC1A5 SLC20A1 SLC25A12 SLC26A11 SLC29A1 SLC38A5 SLC3A2 SLC44A1 SLC4A1AP SLC4A4 SLC4A7 SLC61A1 SLC6A6 SLC7A1 SLK SMAD3 SMARCC1 SMC2 SMC4 SMPD1 SMURF2 SNAP29 SNAPIN SNCA SNRPA SNRPA1 SNRPB2 SNW1 SNX17 SNX9 SOD2 SP100 SPARC SPATS2 SPATS2L SPP2 SPPL2B SPRY2 SPTLC1 SQOR SRI SRP14 SRP19 SRPX SRSF6 SSB SSR3 SSRP1 STAM STAT1 STAT6 STAU2 STEEP1 STOM SUB1 SUCLG2 SUPT16H SYNJ2 SYT11 SYTL2 TAF1C TAGLN2 TAX1BP1 TBCA TBCB TCEA1 TCF25 TF TFG TFRC TGFBR2 TGFBRAP1 THSD4 TIA1 TIMP1 TIMP3 TIPE3 TJP2 TK2 TLR3 TMA7 TMCO1 TMEM11 TMEM14C TMEM167B TMEM179B TMEM201 TMEM231 TMEM263 TMEM59 TMEM63B TMOD3 TMSB4X TMX2 TNFAIP2 TOMM7 TOP2B TPCN1 TPD52L2 TPM1 TPMT TPP1 TPST1 TPT1 TRAPPC6B TRIM47 TRIP13 TRMT112 TSC22D4 TSN TSPAN6 TSPO TSSC4 TUBA4A TUBAL3 TUBB3 TUBB8 TXLNA TXN2 TXNDC9 TYMP TYMS UBASH3B UBE2D3 UBE2I UBE2V2 UBL4A UBR7 UFC1 UFM1 UGCG UGDH UGP2 UQCRB UQCRQ USP53 UTP11 UTP4 VCAN VCL VPS25 VPS37A VTA1 VTN VWA5A WARS1 WARS2 WDR11 XPC XPR1 YARS1 YIPF5 YIPF6 YME1L1 YTHDF2 ZC3H15 ZDHHC20 ZFP36L2 ZNF207 ZWILCH ZYX
Column: sj-xlsx-8-tej-10.1177_20417314241295332.xlsx-Harmonized_Study_Data-In_vitro

Genes (129): ACAT1 ACLY ACTN1 ACTR1A AK1 AK2 AKR1C3 ALDH1B1 ALDH1L2 ALDH4A1 APRT ARCN1 ARPC5 ARSA ASS1 ATP5F1A ATP5F1B ATP5PO C1orf198 CALD1 CAPG CAPZB CAVIN1 CBR3 CCT3 CCT7 CHCHD3 CNN1 CNN2 CNN3 COL1A2 COL5A2 COPG1 CSTB CTHRC1 CYCS DDX1 DSP DYNC1H1 EEF1A1 EEF1D EEF1G EIF6 FBLIM1 FLNA FLNC FTH1 FTL G3BP1 G6PD GANAB GAPDH GARS1 GBE1 GGT7 GSS GSTK1 HARS1 HEBP2 HNRNPA2B1 HNRNPA3 HNRNPAB HNRNPD HSP90B1 IDH1 IQGAP1 LAMP2 LARS1 LIMA1 LMCD1 MARS1 MDH2 MYH10 MYL6 NPEPPS NPM1 NQO1 P4HA2 PA2G4 PDHB PDLIM1 PDLIM7 PFKP PGAM1 PGM1 PKM PRKAR1A PSMC6 PSMD8 PYGB RACK1 REXO2 RNH1 RPL12 RPL23 RPL5 RPLP2 RPS12 RPS3 RPS5 RPSA RSU1 RTRAF RUVBL1 S100A6 SARNP SRM SSB STRAP TAF15 TAGLN TCP1 TGM2 TKT TMSB10 TPM1 TPT1 TUBB2A TUBB2B TXN UBA1 UBQLN1 UCHL1 USO1 VAT1 VCL XRCC5 YARS1 YWHAG
Column: sj-xlsx-8-tej-10.1177_20417314241295332.xlsx-Harmonized_Study_Data-In_vitro_1

Genes (68): AARS1 ACTR1A AHNAK2 APOL2 ARCN1 B2M CALD1 CAPG CCDC80 CCN1 CCN2 CDH13 CLIP1 COL5A1 COL8A1 CSRP2 CSTA CTSA CTSD CTSK DBI DBN1 DYNC1LI2 FABP3 FBN1 FGF2 FSTL1 FTH1 GSTK1 H2BC5 HMGA1 HMGA2 HP1BP3 IGFBP7 LGALS3 LTBP2 MAP1B MMAB MMP2 NPC2 P4HA1 PCBP2 PHB1 PPP1R12A PRKAR2A PSMB9 RAB23 RPL13 RPL14 RPL18 RPL24 RPL27 RPL34 RPL4 RPS3 RPS9 S100A4 SEPTIN7 SERPINB6 SERPINE2 SPTAN1 SPTBN1 SQSTM1 SULF1 TCEA1 TES THBS2 TIMP3
Column: sj-xlsx-8-tej-10.1177_20417314241295332.xlsx-Harmonized_Study_Data-In_vitro_2

Genes (278): AAK1 ABCC12 ABHD14B ACADVL ACO2 ACOT13 ADD1 ADH5 AFAP1 AHNAK2 AHSA1 AK1 AKR1A1 AKR1C1 AKR1C3 ALDH3A2 ALYREF ANXA1 ANXA5 ANXA6 ANXA7 AP2B1 AP3M1 APEH APRT ATAD3A ATL3 ATP2B4 ATP5F1A ATP5F1C ATP5F1D ATP5IF1 ATP5ME ATP5MG ATP6V1A BASP1 BCLAF1 BLMH BLVRA BOP1 CAPN1 CAT CAVIN3 CCT2 CCT4 CD44 CD81 CDC73 CDIPT CELF1 CLASP1 CLIC4 CLPTM1 COPZ2 CORO1C CRYBG1 CSTB CTNNB1 CTSA CTSB CTSC CTSD CYB5A CYB5R3 CYFIP1 DCTN1 DDX18 DDX23 DECR1 DHX29 DNAJC10 DNAJC13 DNPEP DPP3 DPYSL2 DPYSL5 EBP EDF1 EEF1A1 EEF1D EEF2 EIF4A3 EIF4G2 EIF5 ELAVL1 EPHX1 ERGIC1 ESYT2 FAH FBL FKBP3 FLII GAR1 GBE1 GEMIN5 GET3 GFPT2 GGT5 GNAI2 GNPNAT1 GRPEL1 GSN H2AC21 H6PD HACL2 HERC4 HEXB HNRNPD HNRNPR HSD17B4 HSDL2 HSPA4 HSPA8 IGF2BP1 IQGAP1 ISY1 JPT1 LAMB2 LAP3 LMNA LNPEP LRPPRC LSM3 LTA4H LXN LYRM7 MAGOHB MAP2K3 MDN1 MRPL1 MTCH2 MTPN MVP MYH9 MYO1C MYO1E NAP1L4 NDUFS8 NEK7 NES NIBAN2 NIPSNAP1 NNT NOP16 NOP2 NOP58 NPM1 NRDC NSF OSBP PACSIN2 PAFAH1B2 PC PCBP2 PCMT1 PDCD11 PDCD6 PDCD6IP PDHB PDLIM5 PDS5B PEA15 PEBP1 PES1 PGRMC1 PLEC PLXNA2 PPIL1 PRDX3 PRDX5 PRKDC PRMT1 PRRC2C PSMB1 PSMB4 PSME1 PSPC1 PTGES PTGES2 PTMS PWP2 PYGB RAB10 RAB13 RAB14 RAB27B RAB34 RAB3B RAB3GAP2 RAB5B RAC2 RAD23A RALA RBX1 RCN1 RPL10A RPL11 RPL12 RPL13 RPL14 RPL18 RPL18A RPL23 RPL35 RPL38 RPL5 RPL7A RPS10 RPS13 RPS17 RPS18 RPS2 RPS24 RPS3A RPS7 RPS9 RRP12 RSF1 RTN3 S100A13 S100A16 S100A4 SAR1B SCAMP3 SCCPDH SCP2 SEC22B SEPTIN7 SEPTIN9 SERPINB6 SFXN3 SLC5A3 SLK SMPD4 SNX1 SPR SPTBN1 SQOR SRSF1 STAM2 STAT1 STAT3 STAT6 STOM STRAP STT3A SUPT6H SURF4 TCP1 THRAP3 TIMM44 TLN2 TMEM43 TNS2 TOM1 TOMM40 TOP1 TOR1AIP1 TPD52L2 TRIM28 TUBA4A TUBB8 UAP1 UBE2D3 UBR4 UCHL3 UGDH UROD USP19 USP5 UTRN VASN VCL WDR1 WDR43 XRN1 YWHAB YWHAE
Column: sj-xlsx-8-tej-10.1177_20417314241295332.xlsx-Harmonized_Study_Data-In_vitro_3

Genes (278): AAMDC ACLY ACSL1 ACSL4 ADA ADGRE5 ADH5 AKAP12 AKR1C2 ALCAM ALDH1B1 ALDH1L1 ALDH1L2 ALDH4A1 ALDOC APPL1 ARHGAP1 ARHGEF2 ARL1 ASS1 ATP2A2 ATP5MG ATP6V0D1 BCAP31 BCAT1 BPGM BRD7 BST1 C9orf50 CACNA2D1 CAT CCN2 CD109 CD248 CD276 CD44 CEMIP CKB CLIC3 CLIP1 CNN2 CNN3 COL11A1 COL12A1 COL1A2 COL3A1 COL4A1 COL4A2 COL5A1 COL5A2 COL8A1 COTL1 CPPED1 CRIP2 CRK CRYAB CSPG4 CSRP2 CTHRC1 CYB5R1 CYGB CYP1B1 DCN DNM1L DPP4 DPYSL3 DSTN DUSP23 EFEMP1 EFEMP2 EFHD1 EHD2 EIF3A EMC1 ENG ENO1 ENPP1 ERAP2 ERLEC1 FAP FASN FAU FBLIM1 FBLN1 FBLN2 FBN1 FERMT2 FGF2 FHL1 FHL3 FKBP11 FLNC FSCN1 FTH1 FTL GBA1 GBE1 GFPT1 GLUL GNB4 GNPNAT1 GPD2 GPNMB GSR GUSB HADH HAPLN1 HIP1 HLA-A HMOX1 HNMT HSPA2 HSPA4L HSPB1 HSPB6 HTRA1 IGF2BP2 IGF2BP3 IGFBP2 IGFBP7 ILK ITGA5 KRT18 KYAT1 LACTB2 LGALS3BP LIMS2 LMCD1 LMNB1 LMOD1 LOX LPP LTBP2 MACROH2A1 MGLL MMP2 MMP9 MOGS MSN MSRB3 MYL1 MYO1C MYO1D MYO1E MYOF NCSTN NDUFA13 NDUFAF2 NEK7 NEXN NIPSNAP1 NLN NNMT NPC2 NPR3 NPTN NQO1 NQO2 NSFL1C OXSR1 PACSIN2 PALLD PALM2AKAP2 PARP1 PARVA PBXIP1 PC PCOLCE PDLIM1 PDLIM5 PDLIM7 PDXK PGM1 PGRMC1 PKM PLCD1 PLEKHO2 PLOD2 PLPBP PODN POGLUT3 POSTN PPA1 PPP2R5D PRAF2 PRPSAP2 PSAT1 PTP4A2 PTX3 PURA PXDN PXN PYGB RAB18 RAB2A RASA1 RBMX RCN1 RCN3 RPL10 RPL13 RPL15 RPL18 RPL18A RPL19 RPL24 RPL27 RPL27A RPL28 RPL29 RPL3 RPL31 RPL34 RPL35A RPL36 RPL4 RPL6 RPL7 RPL7A RPL8 RPN1 RPS11 RPS23 RPS24 RPS4X RPS8 RPS9 RRAS2 RRBP1 RSBN1 SAMHD1 SCRN1 SDCBP SEC14L2 SELENBP1 SEMA3C SEPTIN11 SERPINB2 SERPINB9 SERPINE2 SH3PXD2B SLC25A11 SLC38A2 SNX9 SQSTM1 SSB STAT1 STX12 STXBP5 SWAP70 TAGLN TCEAL4 TGFB1I1 TGFBI TGM2 THBS2 TIMP1 TIMP3 TMEM119 TMSB4X TNS1 TOMM22 TOR1A TP53I3 TPM3 TPM4 TRIP6 TUBB3 TXNRD1 TYMP UACA UAP1 UGP2 VASN VCL VPS4B WARS1 WDFY1
Column: sj-xlsx-8-tej-10.1177_20417314241295332.xlsx-Harmonized_Study_Data-In_vitro_4

Genes (182): AAMDC ABRACL ACSL3 ACTB ADGRE5 AKAP17A AKAP3 AKAP8L AKR1C3 ALDH3A1 ANAPC1 ARL6IP1 ARMC10 ATP6V0D1 ATP6V1D BAD BAG1 BCL2L1 BLOC1S2 BNIP1 BPGM C3 CAMK1 CAMSAP2 CCDC88A CDC26 CDC42EP2 CHMP2B CLASP2 CLPB CLUH CNOT1 CNOT3 COA7 COL5A3 COX19 COX6A1 CPD CSE1L CYFIP1 CYP1B1 DCAKD DCP1A DDR2 DGKA DOK1 DTX3L EDC4 EFEMP2 EIF1AX EIPR1 EMC8 EXOC2 FEN1 FIS1 FRMD6 GALK2 GBP2 GDF15 GEMIN6 GNB3 GNL1 GON7 GSDMD GSPT2 GSTM2 GSTT2B H1-5 HACD3 HMGB1 HMGB2 HMMR HSPA14 HYPK IFT57 IKBKB IL18R1 INTS13 IRF2BP1 ISYNA1 JUND KIAA1217 KRT1 LAMB1 LAMP1 LHFPL2 LSM4 MANBA MAOA MGST1 MICOS10 MOV10 MRM3 MRPS31 MRPS6 MYH3 MYO5A NBAS NCEH1 NCK2 NCKIPSD NDUFA13 NDUFB1 NECAP1 NFIC NIP7 NUB1 NUDT1 NUDT3 OCRL ODR4 OXR1 PHLPP1 PHYHD1 PIP5K1A PLA2G15 PLCG1 PLSCR4 POTEE PPP1R10 PPTC7 PRAF2 PTGS1 PTPRG PUDP PYCR2 RAB32 RABAC1 RABEP1 RABL6 RANGAP1 RAVER1 RBM26 RBPJ RCC2 RPIA RPP25 RPRD2 RTCA RTTN RWDD4 S100A13 S1PR2 SAFB SBSN SCFD2 SEC14L2 SERPING1 SGCD SH3BP1 SLC35B2 SMAD4 SMIM8 SNX7 SPPL2A SRP19 SRSF3 SUB1 SUPV3L1 TAGLN3 TBCEL TEX264 TGFB1I1 THOC6 THUMPD3 TIMCC TRAP1 TRIM47 TTC38 TXNIP UBE2G2 UBQLN4 UBXN4 VPS13D VPS45 VTI1B WDFY1 WDR74 WDR75 WWTR1 XPO5 XPR1
Column: sj-xlsx-8-tej-10.1177_20417314241295332.xlsx-Harmonized_Study_Data-In_vitro_5

Paper: PMC11605762 (part 2 of 3)
